Source: Rummagene, which extracts columns of genes from supplementary tables. Genes are given as human symbols even where the study used another organism, and not in the table's order.

Genes (31): CCL7 CCRL2 CXCL6 CXCR2 PPBP CCR3 CXCL13 PF4V1 CXCL10 CCL20 CCL23 CCL26 ACKR1 PF4 CXCR1 CCL22 CCL14 CXCL2 CXCL9 CCL19 CCL11 CCL28 ACKR2 CXCL14 CCL24 CCR8 CX3CR1 ACKR4 CCL1 CCL25 CCR10
Column: mmc1.docx-1-Gene
Caption: Supplementary Table.docx

Paper: PMC9650007
